Paper: PMC12809112
Source: Rummagene, which extracts columns of genes from supplementary tables. Genes are given as human symbols even where the study used another organism, and not in the table's order.

Column: ccr-25-1676_supplementary_table_s2_suppts2.docx-0-Antigen_Name
Genes (17): B3GAT1 CCR4 CCR6 CCR7 CD19 CD27 CD28 CD38 CD4 CD69 CD8A CXCR3 IL7R IL9 NCAM1 PTPRC TNFRSF9
